Gene lists read by software from the paper's tables and supplementary files (Rummagene). Names were converted to human gene symbols, whatever the organism studied; row order is not kept.

Genes (14): ASAH1, ASRGL1, BCL10, DNAJB2, GAL, GSR, LRRC8A, PHF2, RNASET2, SERPINE1, SNAI1, TRIP10, TSC22D3, UCHL1
Column: JCLA-37-e24800.nxml--gene
Caption: regression: GAL, UCHL1, TRIP10, SERPINE1, SNAI1, BCL10, GSR, PHF2, DNAJB2, LRRC8A, CST6, JAG2, ASAH1, C**4**  Gene informationGALUCHL1TRIP10SERPINE1SNAI1BCL10GSRPHF2DNAJB2LRRC8ACST6JAG2ASAH1C4orf19MOGSGDI1SNCGASRGL1LEPROTL1FDFT1CNOT7TSC22D3TNK2RNASET2CPT2PGM2

Genes (14): ASAH1, BCL10, DNAJB2, GAL, GAPDH, GSR, LRRC8A, PHF2, RNASET2, SERPINE1, SNAI1, TRIP10, TSC22D3, UCHL1
Column: JCLA-37-e24800.nxml--ASRGL1

Genes (26): ASAH1, ASRGL1, BCL10, CNOT7, CPT2, CST6, DNAJB2, FDFT1, GAL, GDI1, GSR, JAG2, LEPROTL1, LRRC8A, MOGS, PGCKA1, PGM2, PHF2, RNASET2, SERPINE1, SNAI1, SNCG, TNK2, TRIP10, TSC22D3, UCHL1
Column: JCLA-37-e24800.nxml--Gene

Paper: PMC9833974
